Paper: PMC12730065
Source: Rummagene, which extracts columns of genes from supplementary tables. Genes are given as human symbols even where the study used another organism, and not in the table's order.

Column: animals-15-03612.nxml-Table_1-Genes
Genes (6): ANKRD1 GAPDH ACTC1 SIX2 GPC3 HK2

Column: animals-15-03612.nxml-Table_6-Expression
Genes (20): GSTA1 RORA ACTC1 ANKRD1 FOSB TFCP2L1 IL7R CHI3L1 TIMP4 COL14A1 AJM1 IFI6 PI15 NR4A3 KIAA1755 PARVB GREB1 PTGES CCL22 EFHB

Column: animals-15-03612.nxml-Table_9-Genes
Genes (6): HK2 HSPA5 GPC3 SIX2 ANKRD1 ACTC1
